Paper: PMC11997201
Source: Rummagene, which extracts columns of genes from supplementary tables. Genes are given as human symbols even where the study used another organism, and not in the table's order.

Column: 41467_2025_58872_MOESM1_ESM.pdf-0-Label_Name
Genes (5): UBE2I, OTUB1, CYRIB, UCHL1, OTUD1

Column: 41467_2025_58872_MOESM4_ESM.xlsx-figure_2hij_volcano_plot_raw-Gene_ID
Genes (1986): GOLM1, FAM50A, CCPG1, EEF1B2, NHLRC3, VTI1A, PSMD12, PAXX, WDR48, ZNF197, PI4K2B, JMJD6, DRAP1, DCLK2, TXLNA, ARHGAP35, CDC6, PABPN1, AAK1, FAM193A, SH3BP5, PIK3R1, LASP1, LCOR, ZNF516, ORC1, CARNMT1, NCAPG, RRN3, ELAC2, STRIP2, REEP1, ZC4H2, FAM135A, BRPF3, CORO7, NBEAL1, HDAC2, RNF19A, SEC23B, PLEKHH3, RBBP4, PEX2, SUMO2, RPP25L, IGSF22, TCEA1, BZW2, TBC1D2B, KLHL18, IGBP1, PACSIN3, SLC25A39, HGS, FRG1, PARG, PABPC1, SLC35A1, ATP6V1H, MYO10, RNF2, NYNRIN, BMP7, LENG9, SQSTM1, DGKA, EIF3J, MRPL1, FBXW11, NHERF1, RFX7, PTPRM, EPCAM, TBC1D17, AGFG1, PDE4D, RPP21, UQCC5, PPP6C, SORL1, TFB2M, MRPL58, DNAJB12, LRP8, MSTO1, BCHE, SERPINI1, CNP, COPB1, NUDCD3, NAPG, SACK1H, VANGL2, COTL1, BANP, IPO7, AGMAT, CCDC87, ARPC1B, CKS1B, CCNYL1, USP20, TGFBRAP1, PHACTR2, LMO4, NUF2, SNX6, GTF2F2, STRAP, NELFE, MRPS28, UBE2G1, MSRB2, SH3PXD2B, IFT46, KLHL11, PPP1R14B, IFT74, BAIAP2L1, FGD6, HINT3, CAPN1, KAT2A, NUDT18, MARS1, DMWD, HDLBP, ACADSB, ZNF148, PPM1G, SRRD, RPAP1, SAMD11, ANKRD39, GLB1L2, UXT, CADM4, TTC28, TECPR2, ARID3B, HAUS5, TBL2, RPF1, PIN4, CNPY4, FAM177A1, UBE2M, FCHSD2, XKR8, TLCD4, KHNYN, EIF4ENIF1, KPNA2, ISL2, LARP4B, CHSY1, BRIX1, ZNF598, ZHX3, MSANTD2, BBS4, MRPL9, BSCL2, SUSD5, UCK1, CKAP5, FAM32A, MIGA1, TMEM242, PACSIN2, MTMR6, TRIR, CYRIB, KIF21B, CIAPIN1, SGMS2, PACS2, DNAJC14, NUP153, ATF2, SLC35A3, ACTN2, SINHCAF, CNOT10, USP19, ELP5, CUEDC1, SMYD4, ARPC4, PITX2, LPP, KHDRBS1, STK11, AHNAK2, SFI1, ZSWIM8, CENPM, CORO1A, CEBPG, ZBTB17, C4BPA, ZDHHC18, LZIC, DNAH17, ACTBL2, COL1A2, COA6, TCP11L2, ZNF552, SKA1, LINGO1, TNC, CMSS1, AFF4, H2BC12L, CERK, MAP7D1, TPST2, SUMO1, KNOP1, GET3, C2CD2L, PIAS4, CROT, MRPL57, CEP55, TPPP3, DCP1A, FASN, DCTN2, RAB29, PLCB4, RALGAPA1, ERCC1, SAPCD2, TFE3, MVB12B, ADGRL1, ARL2BP, CWF19L1, DNMT1, AKAP12, MMS22L, MYL12B, TCF20, FAF1, RBM20, CD59, CHD6, SNAPC1, GFPT1, RBM43, LSM10, DNAJC12, MED15, SLC43A2, RHOQ, PBX3, G2E3, GGCT, MYH7B, MICALL1, NGFR, ARPC5, FBXO31, VIM, XTBD1, RAB11FIP5, HTATSF1, RPL15, DPYSL5, DNAJB2, PYGL, SLC4A11, HDDC3, NAB1, USP48, STARD7, PSMD11, HABP2, COPG1, DENND5A, BCL11B, AKAP10, ZNF420, NCKAP5L, UTP14A, SNX14, DNAJC2, SLAIN2, GPR179, CHD8, SLC38A3, SNTA1, PLEKHO2, ZCCHC7, SUCLA2, ENOX2, NDUFS5, KLRG2, YIPF3, CALD1, VPS26A, CUL3, VARS2, MIEF1, RNF10, AQR, CHST10, SPART, SETSIP, GSTM3, MAD2L1, BCL7B, DOP1B, SP8, LSM14A, EIF2B4, CAMSAP2, BUB1B, ATPSCKMT, TET2, DARS1, FBLN1, EIF3I, GTF2I, MCPH1, RETREG2, WASF1, HELLS, CHMP5, PSTPIP2, RPL7, CBY1, BUD23, FOXK1, CDK1, PHF6, LSM12, SNTB1, PSIP1, ARF4, CCDC136, PHYH, MRPL35, RIN1, NCOA2, TMPPE, BCAR1, SUN2, IFT70A, POLR3H, AATF, TIGAR, GRK2, ZSCAN21, BPHL, RAP1GDS1, CENPE, FAM221A, NUP107, HELB, DOCK7, KIAA0930, DIXDC1, EFHD2, ITGA2, SLC43A1, GTF3C3, ACP1, RB1, UBE2S, SESN3, ETF1, AP3D1, ARSK, OGA, PARD3, CAPRIN2, WTIP, GCC2, PTPRJ, LAMA1, HOMER2, INTS10, CCNDBP1, PPP2R2A, RPL7L1, RNF187, PSRC1, RITA1, SDC1, HAUS8, MINDY2, CLSTN1, NDUFB8, EXOSC4, FRMD6, HAUS3, ARIH2, TMF1, WDR75, TOB2, NECAP1, DNPH1, SGPP1, YY1, SLC27A6, PPM1D, ZNF653, CDC42BPG, MUS81, SYPL2, NUDT10, FERRY3, BUB3, PLEKHA1, PIH1D1, SMAD2, ZNF524, NECTIN1, NACC1, NCAPH2, DIS3, PRKDC, BCL2L12, WIPF2, GDAP2, ANTXR1, RRP36, TRAFD1, LIAS, GMIP, BAZ1A, PIGU, CAB39, ANTXR2, SLC30A4, CLCN6, VASP, ACAA1, TATDN1, WIPF1, TTC33, EIF3F, PURB, RPS19BP1, EIF4G1, SC5D, ACAP1, PIGO, ZNF646, C1GALT1C1, CNTNAP1, LYPLA1, PTGR2, P3H4, FTSJ1, ARID3A, RHOG, NOL10, ANGEL2, OSTM1, ZNF845, ZFAND6, EEF1A2, SUGT1, ACTR1B, SLC25A28, MINDY1, MTA2, TICRR, NAA10, UBA52, UVRAG, KXD1, SEPTIN2, LRRC8A, MYPOP, LRPAP1, DNAJC6, GMPS, ATP6V0C, HSPG2, MTMR12, RAVER1, SLC2A6, DAZAP1, UTF1, RTL8C, EIF3E, CCDC6, CHST11, ORC2, PLA2G4A, TAB2, AFG2A, SRP68, ENOX1, EHD2, CERS1, RBMX, CAD, SLC4A7, LIN7A, APOBEC3C, RANBP6, FKBP4, GAREM1, PSPC1, ZNF391, RPL11, TP53BP2, MRPL28, TRAPPC11, DCAF6, STK25, RPS10, MIX23, LEPROTL1, CAP2, SRSF3, ZHX2, OTUB1, RHEB, ZFAND2B, SERF2, SUV39H1, H2BC26, ZC3H7A, NUP42, FHL2, DECR2, ZC3HC1, ANK1, UNC45A, SPATS2L, CHD1L, ZBTB14, PUM2, SLCO4C1, RIOX2, TSLIG3B, NLRP5, EXOC6, C7orf25, DYNC1LI2, GPN2, SLC9A1, TENT4A, DSC3, SPATA2, PSMD8, MAPK12, GALK2, DDX56, YTHDF3, HACD1, SLC36A4, CTCF, PPP1R3E, RAD51C, UTP18, SLC25A51, DNAH5, WDR25, METTL3, TOPORS, LIPT1, PAM16, DNAJA1, RAB39B, SHC1, CYBRD1, ENTR1, SNCG, BRAF, MRPL20, ELAVL1, CACTIN, EEF1D, SHTN1, CCDC59, ZC2HC1A, SPG21, APIP, ZBTB44, SLC16A2, UBXN1, MRM1, ARHGAP27, CEP85L, MAPK6, PROSER1, SYN3, RABAC1, PDS5A, CTBP2, MAPK3, MAD2L2, DNAJA2, AFF1, RAE1, SEPTIN7, NKX2-5, MEIS1, DDX39B, ZSCAN25, INTS11, RAB43, CCT6B, NFIC, NR3C1, SMPD2, VAMP3, VMA22, BTF3L4, NUP98, SIRT7, SMAP2, DCLRE1A, MAP4K4, DPP8, DCAF7, TRIM38, HLA-C, ZBTB34, TMEM243, GNL3L, NR2F2, CEP350, EPHB2, BTF3, KIF1C, TTC19, BRPF1, CGGBP1, CCDC124, TBC1D23, CIAO3, UBE2W, RNASET2, RABEP2, RHBDD2, ELF2, EIF5, DENND4C, ZBTB48, ZKSCAN8, SEPTIN11, MORF4L1, VPS52, UBA6, SYT2, MEGF9, NIN, ANKH, UBE2V2, FBXO22, DHCR24, COPA, LANCL2, SLC25A5, RFXANK, MAGT1, ZBED8, SAV1, KDM4B, TPRA1, EIF3L, ATF7, HTATIP2, RSBN1, C1D, EMD, ESPL1, PES1, ERLIN1, IQGAP1, SIAH1, KIAA1191, TMEM39A, MYH11, STK17A, HOMER3, SMAD4, CNKSR3, DHX40, CITED2, NAB2, CD99L2, PHLDB1, UBLCP1, FZD2, DCP1B, TMEM187, NDUFAF3, STX12, IDS, RASSF1, TCF7L2, SRSF8, LRBA, ONECUT2, APEX2, GABARAPL2, GCHFR, MAGOHB, TPP2, EIF2S3, MYD88, CHRAC1, TBC1D1, ARHGAP1, UQCRH, RPL37, TLCD3A, LRRTM4, NUP35, TAX1BP1, PRODH, PIGX, RIMS4, GPATCH3, MORC2, GPX3, LMO7, POLI, MPHOSPH8, KRI1, UQCC1, HAUS6, SYAP1, PRPSAP2, KDM4D, SMC2, ARG1, ZNF185, SMARCC1, METTL17, NMT1, RHBDD3, NCOA5, DDX3X, RUSC1, CNOT8, TRAPPC10, GPD1L, REEP5, MME, MYC, VPS26C, PML, HMGA1, CDC27, RPL13, MRPS6, USP10, HDGFL3, RABIF, SMC4, STT3A, ANXA5, PTPN12, RBM12, CENPO, EIF2A, ZNF217, RFC1, USP5, RPSA, RPLP2, MAML1, ESD, CWC15, UBE2J1, CETN2, TMEM163, CD63, NOC4L, VTA1, DDX5, TP53RK, MPPED2, PARD6B, ERFE, GFOD2, COPE, PDCD10, AP1S1, FURIN, AKT3, TATDN2, SLC44A5, PPID, TMC6, ACSS2, ATR, ACADL, FUBP1, RFC5, PRKAR2A, TAF2, SMAD1, TMEM86A, TSN, GCDH, DBF4, MAEA, ADAP1, XAB2, FANCE, GRIPAP1, AP2M1, GSTA4, ACTR3, MTDH, NONO, MAGED2, POLE3, GNL1, SELENOH, CIAO1, AFDN, EIF4G3, CDKAL1, XPO5, CSRP2, OPTN, TRIM28, PTX3, CEP63, CA13, STX2, ZHX1, SACK1D, COPS7A, GMFB, POP7, ST3GAL6, SUCLG1, RAB3GAP2, ABCC5, RTKN, FARSB, RALBP1, PSME2, IPO13, MTHFS, SNX24, C5orf24, PCIF1, GREB1L, ITFG2, WDR74, MRPS18B, FER, MFGE8, RBFOX2, RNF130, TJP3, TBC1D32, GNA13, PANK1, GTPBP1, UBE3C, SNUPN, KCTD3, GEMIN5, GTF3C4, FAR2, ANP32E, MICOS10, MCM5, PSMD1, ZFHX3, TFEB, CRACR2A, ZNF829, RRP12, GTF2H2C, FOXM1, EPB41L1, KTI12, INPPL1, BAG4, BRSK2, TMX2, ARL13B, TRAF3, ACAD8, SPRY1, LPIN3, KAZN, ERI1, SEC24A, BABAM1, SND1, GOLGA5, FBXO33, TYRO3, NCOA1, HIRA, SIK2, CCAR2, RAPH1, GATAD1, CLEC3B, DDB1, MAP1A, GPAM, RABL6, CHST14, ARL2, MCM7, COCH, F13A1, LTAP1, PCGF1, LRFN1, STRN3, HDGF, SCAMP4, SDF4, ZNF444, SLC30A1, EPHX4, RWDD4, PMS1, MYBBP1A, SOS2, ECI2, ZBTB7A, WWC1, RTRAF, COPB2, AKR1B1, NSUN5, SLC18B1, CDK6, ZNF239, ZCCHC4, ARFIP1, REPS1, DDX11, ELOF1, BARD1, LRP12, STIL, CLNS1A, EPC1, GGA1, UPRT, DNAH7, FANCI, TAF15, RAB11B, CRCP, PWP1, LGR4, SETD3, MRFAP1, VBP1, TNKS, KBTBD2, CIP2A, PEX26, EIF4G2, TRA2B, KIF5B, DPH7, HEG1, RBCK1, RABGGTB, MAD1L1, DEPDC5, NOL4L, NME3, COPS8, LLGL1, GRTP1, MTBP, FERMT2, PAIP2, RPL34, TRAPPC5, LDLR, RFC4, UQCC4, PRPS2, ZNF639, SLC1A3, FSTL1, ARF1, GABPB1, PRKAA1, PCLAF, RHOB, ZNHIT6, NHLRC2, MOSPD1, EMC2, SCYL2, EIF3H, TDP1, ZNF791, DDX19A, SUV39H2, BASP1, ATXN2, POU3F3, ZNF174, C15orf40, ASF1B, ECE1, ORAI1, PLS1, TRIP11, ENKD1, ATF1, PPFIBP2, IFT80, FLII, UBE2T, TAF3, INPP5J, AFAP1, DEK, IDH3G, MRPS21, MRPL17, ORC3, BCL9L, NUDT4, NUDC, ACACB, HMGCS1, UNG, RAC3, ZSWIM7, PGM3, TMEM51, PSMG2, TMEM59, CUX2, CEP170, COL1A1, CLASP2, RBBP7, NXN, FUBP3, CCHCR1, EPS8, LRRC28, RPL38, GMCL1, PGAP2, CCDC138, CDK13, ZCCHC12, RAVER2, RRM1, FAM13A, ZMYM6, TCEAL1, TBC1D24, IRAK4, TIAL1, ZSCAN26, RRBP1, LSG1, CEP95, DCAF16, HIF1AN, PEX11G, NPLOC4, STAU2, AHCY, DNAJC13, NT5C3A, ATF7IP, TALDO1, SHQ1, PTGR3, NEMF, EEF1G, PTMS, FEM1B, MT1X, EWSR1, DGKH, NDUFA7, FAM193B, ZBTB21, GNA14, RPS19, KHSRP, SH2B1, IPO9, TTC1, REL, HNRNPAB, MPP2, SLC35B2, XPO7, NOP16, APPL2, GUCD1, DDIT4, RMI2, RNF7, MPHOSPH6, CEP112, ZNF250, TSG101, USP1, DBNL, IMPDH2, IWS1, CCDC175, EDF1, TCERG1, CFAP410, TOP3B, KIF2A, SH3GLB2, MEAF6, EIF2AK2, CCDC82, CLVS2, IMPA1, YTHDF2, DHCR7, BMPR1A, CDC42EP3, SLC5A6, SLC1A4, UFL1, EFHD1, HNRNPH3, ACTR2, ACSL1, ST13, ARPIN, PPP1R7, SIPA1L3, PTPRG, PDHB, PMF1, RAB3IL1, PPP1CC, PTOV1, MAX, RASA3, THOC2, LTBP4, SEPTIN10, CUL1, SFR1, SNRNP40, PCGF2, LMO3, EYA1, EPOP, HSPA4, BCL2L1, IRF2BP1, PNO1, GOLGB1, PDE3B, RNF181, HSCB, ELP6, WDHD1, SEPTIN3, MARK4, SETD7, DNMBP, DYNC1H1, ADARB1, PCBP4, FAM117A, AP3M1, ADAM23, RANGAP1, ZMIZ1, GIPC1, ACTR10, L3MBTL3, ANAPC7, PHKB, MAPKAPK2, TPM1, CCNB1, POP1, DCAF13, MOCOS, XIRP1, RAB3IP, SOX2, FOXJ3, GNAI2, MBTPS1, PYCR1, TMEM165, SLC4A4, IFI35, SPAG9, GPC2, TJAP1, GMEB1, SREBF2, POLR2B, PRMT9, RFX2, RBIS, PHACTR4, STAG1, SNAP29, MGAT5, PSMA6, MCM3, CBLB, SEC23IP, MRTFB, ZNF724, OTX1, WDR77, ZDHHC21, ANKRD13D, THYN1, RNF220, MRPL42, KIF13A, FASTKD5, ZMYND8, CTU1, GINS4, RPRD1A, ZNF280B, SLC49A4, NDUFB9, SIKE1, UNC119, ZFYVE19, STIP1, HAUS7, PPP3CA, TSPAN13, FBXO45, POR, PYCR3, SGTA, SVIL, RAD23A, VPS25, FLNA, MORF4L2, RASSF3, USP47, ARFGAP2, DNM3, NEDD1, PSMA3, ROCK2, FBLN5, GPRC5A, CNTROB, MYO1A, HIPK1, METTL5, RAD50, WIPF3, RBM41, CTTN, TSC22D4, ARHGAP44, KARS1, WNK3, MAP3K7, MAPRE3, MTRR, N4BP2, STEAP2, KLHL9, SLK, ERCC8, TAB1, ALKBH8, SMIM11, NHEJ1, POGLUT2, TARS1, RND3, APOB, OCRL, SPCS1, YEATS4, LPCAT4, CLINT1, ZNF445, SLC2A8, FAM76A, MXRA7, TPM4, PARP9, CAPRIN1, ELP1, POLR3A, NOS1AP, SCFD1, TRAPPC14, CPPED1, RAD54L2, NEK2, MCM2, PTGES3, IKBKG, SPRYD3, DTNBP1, PQBP1, TEP1, SP3, PRPF18, CERCAM, EIF4A1, HAUS1, EIF2S1, YTHDC2, BIRC2, CMTR2, PGM1, MCAM, PDE6D, CSTF2T, CENPH, PCDH9, SLC46A1, SAP30L, CHD1, GPBP1, PRMT5, SULF1, HTD2, PPA1, GAPVD1, NAP1L1, GORAB, UGP2, ACOT13, TMEM63B, PSEN2, RALGAPB, GPCPD1, HERPUD2, PRELID1, PFDN4, AHSA1, WDR11, MACROH2A2, HRAS, KLHL22, VMA12, CNOT7, TGFBR3, POLR1D, CTNNB1, ZNF189, ODAD2, BSDC1, FBL, HIC2, UBA5, CLIP1, ZNF627, MACF1, ADAMTS5, DPF1, CHCHD1, ABHD16A, N4BP1, GALNT4, LAMB2, ZFP91, APPL1, CNOT2, IQGAP2, SKI, ZYX, MLYCD, ANKZF1, EPB41L3, NR2F6, TVP23B, SATB1, PRRC2C, DNMT3B, HNRNPM, BRF2, TGIF1, CSNK2B, ARAP1, MAP3K3, LIMD2, PYGO2, APBB1, NME7, SF1, RAB4B, DMXL2, MACROH2A1, PDRG1, NELL2, SRP9, GTF2F1, USP9X, SLC35E2B, APEX1, KLHL13, RDH13, PHF1, UCHL5, PRDX6, CWC25, CAPG, NCAPH, NOSIP, USO1, CAMSAP3, REXO2, XPOT, EPHA7, KATNIP, NSRP1, CCDC85C, TTPAL, CAPN2, VRK1, SLC35H1, TRMT112, NGEF, PPP1R21, UPP1, RBM19, RHOF, TFCP2L1, TAF1D, UBE2Q1, WDTC1, TPM3, UBE2E2, MTHFD2, GABPA, TRAPPC13, NUDT5, NCK2, ATAD2B, CEBPB, C5orf15, PLCXD1, HIVEP2, TSPAN9, FAM234A, ZMYM2, ALMS1, DCBLD2, ATP8A1, AP5B1, CCDC8, POGK, HS1BP3, PRDM15, NELFCD, ITCH, PDCD11, RFFL, MIOS, BTBD8, RNFT1, HSD17B4, CCDC117, TRAPPC3, SLC33A2, ZER1, PLPPR2, CRTC3, MCM6, TARDBP, ARHGAP17, ATF6, MED1, AIDA, ZNF770, ABCF2, RPF2, SLC35C1, SNX3, KLF16, AIRIM, HPSE, EIF3G, BLOC1S6, ASRGL1, UAP1, RBKS, PRDX2, SGK3, TNKS2, PDE5A, TPR, ALKBH2, PFDN2, FDPS, GTF3A, KRIT1, DCTN1, CHMP4B, RTN3, CPE, NEIL1, ITGB3BP, MDC1, BEND3, E2F2, RNF20, SKP1, CRIP2, FCSK, FBXO2, CYREN, RACK1, PECR, ABCC4, SH3GLB1, GBA2, GSTO1, DTNA, IGFBP7, JUNB, BMS1, MDH1, HLA-B, PCMTD1, MARCKSL1, MOB4, MYO1E, ARCN1, PRELID3B, ADPRM, CDKL5, MTAP, MYEF2, PRKCD, TMEM219, JMJD8, EHD4, CCDC15, DR1, TSC2, BHLHE40, AGAP3, AKT1, CAPZB, BYSL, RALB, RCOR3, EEPD1, DPY30, PYROXD1, NOL6, ACP6, CHMP6, ZNF593, WASF3, NME6, NPAT, PDLIM1, ANO6, ABL1, RCC2, ACTR3B, CHORDC1, SRSF7, MCM4, OSER1, UNC13B, TCAF1, KPNA6, CYFIP1, SOWAHC, RPS6KA3, CASP9, IFRD2, CSDE1, BAG3, COPS3, AVL9, ATL2, TXNDC17, DNPEP, NUP85, SNX11, FARSA, STK39, ZNF691, BAG6, CMAS, PAX3, AIG1, DGKE, CTIF, EFNB2, RASSF2, DCTN4, MAP3K15, PIGH, SPAG1, FRAS1, CCT7, C8orf82, DNAJC30, PRMT1, TRAPPC1, DNAJC1, NUP37, BCLAF3, CYCS, AGPAT3, LRP11, ZNF143, TCEA2, KDM2A, CNN3, SACK1B, DTX2, TGFB1, MBTPS2, CUX1, FAM20B, GMEB2, PLD2, EIF2B1, SETDB1, CDC23, ORC5, R3HDM1, HERC3, PATL1, CNN2, PPP1R14C, DNAJB14, C12orf57, MEF2D, PRKAG1, FOCAD, LUC7L2, TOMM20, GPRASP2, PMM2, IDI1, TSPYL1, NSF, SNX2, PAPSS1, TXLNG, ANKRD18B, PDSS1, ERC1, SAMD4B, CENPK, PMPCB, GRAMD1A, TBCEL, CTDNEP1, FGFR1, SFMBT2, PFN3, ZNF746, C8orf33, CDK10, CYB561A3, DHPS, RAB11FIP2, PNKD, MSI2, DPYSL3, CLP1, FUS, HROB, ATP6V1G1, USP11, CYP26A1, STRBP, YBX1, DNAJC8, NFKBIB, RPL35A, SLC25A35, FANCA, TBCA, PSME3, ZNF354A, RLIM, DCPH1, EVPL, CBL, SGSM3, HOXC9, ERCC5, PHRF1, SEPTIN6, SKA3, TXNDC12, CYSTM1, SRPRA, IPMK, RANBP3, RBMS2, CA8, GRB14, UBAP2L, FIG4, SRP72, PTS, SEPTIN9, NOB1, HDDC2, ARHGEF2, MAP3K1, SLC35B1, CDCA3, PCYT1A, HAUS4, LNPEP, AKR1A1, MTCL1, LRRCC1, RCOR2, NCK1, RUVBL2, MRPL19, PARD6G, SZRD1, DPH6, ATAD2, SNX12, ZNF32, CCDC43, CERT1, PSMD6, PJA2, PBK, EML2, PUDP, STXBP5, METAP1D, TST, BPNT1, COG3, KIAA1586, TRIM4, CFAP45, SPAG7, WIPI1, FAM169A, GBF1, ZNF689, PRPF38B, DPCD, RABEP1, UBE2L3, NUP54, ABCE1, KAT6B, SAMD1, LCMT1, CSE1L, ETFRF1, SP2, SHOC2, FYCO1, PUM3, RAB27A, HVCN1, LIMD1, TUBG1, PAK1IP1, COMMD10, ZFYVE26, SLC25A29, CDV3, SLC35B4, ZNF35, BLTP2, CXXC1, LRCH2, NSUN3, PICALM, MPRIP, COL6A2, ENPP5, NDFIP2, B4GAT1, SMO, AK6, ZC3HAV1, STUB1, TMEM9, KIF1B, RRP1B, RAB31, PTPN9, CDAN1, IMP4, MKNK1, NSFL1C, STN1, RGS10, EIF2D, POLG2, B4GALT4, UTP20, NTHL1, TMOD3, RGL2, FAM110B, IRF2BP2, POLD1, S100A9, GRWD1, WDR17, ZNF385A, TMEM50A, ZNF597, POLR2M, RAB3C, PAPOLG, THNSL1, ZCCHC24, ITGB5, PIK3C3, CLASP1, PSMA7, FCF1, ANKRD44, RPP40, TRIT1, TTC8, CDT1, LRRC59, API5, C6, KLF3, PLD1, TMEM181, TBC1D10B, STAMBPL1, CHIC2, CYB5R4, SMARCD3, PLEKHH1, CMPK1, GC, PLEKHA2, PCBP1, ADCY9, DCTN6, C9orf72, PIGL, ST3GAL4, PDCL3, PRP4K, SBF2, RTN4RL2, GOLPH3, H3C15, NCAPD2, DNAAF4, PLS3, FBXO28, NASP, LRP1, RASSF8, RBM27, G3BP2, TFAP4, KLC2, MSX2, NIBAN2, CHD4, RIC8A, FNBP1, FHL3, TDRKH, DIS3L, PHF14, FLYWCH2, TOM1, THUMPD3, GCNT1, CAPZA2, SLC26A6, RNF185, SENP1, RASSF5, LARS1, NUP133, DPAGT1, CENPT, GLUD2, NSL1, ZNF326, LIN7C, EXT2, SFT2D1, CCNY, ARFGEF1, EIF4A2, ATXN7L3, CREG1, HSPH1, CDKN2AIP, MAN2A2, HDGFL2, ABL2, DIP2C, USP46, SPC24, COBL, EAF1, TYW3, PRIM1, ADAMTS1, RCL1, DLX5, RPE, ZNF395, TMPRSS13, HERC1, HASPIN, MACROD1, TUBB6, COBLL1, PAQR4, SRPK2, NDUFB10, S100PBP, MYO9A, YWHAE, CRMP1, ZNF107, BAZ1B, GSTM2, CCT8, ASCC1, DAPK3, B9D1, DYNC1I2, NPM1, NAA40, KIF4A, MOB3A, SLC66A3, NUP205, ZEB1, SEC23A, TRIM68, RMND5A, NCAPD3, CHMP4A, DNAJC7, CSPG4, LTA4H, PPP1R12A, ABCF3, SCO2, RPP38, PRSS3, GAN, SEPTIN5, ACBD3, SLC6A11, PCMTD2, TRIM23, KDM6B, E2F3
